Paper: PMC3422771
Gene lists read by software from the paper's tables and supplementary files (Rummagene). Names were converted to human gene symbols, whatever the organism studied; row order is not kept.

Column: v1.xml-Table_4-Gene
Genes (5): STK11, ATM, BRCA2, PRSS1, PALB2

Column: v1.xml-Table_5-Gene
Genes (6): PTEN, ATRX, MEN1, PIK3CA, DAXX, TSC2
